Paper: PMC7425494
Source: Rummagene, which extracts columns of genes from supplementary tables. Genes are given as human symbols even where the study used another organism, and not in the table's order.

Column: aging-12-103554-s001..docx-0-ID
Caption: MetScape. According to the networks, 168 metabolic enzyme genes involved in DMs were obtained (**Supplementary Table 2**)
Genes (157): AARS1, ABCB4, ACACA, ACE2, ACLY, ACP6, ACSL3, ACSM1, ACSS2, ACSS3, ACY1, ACYP1, ADPGK, ADSS2, AGL, AGMAT, AGXT, AGXT2, AKR1B10, ALDH18A1, ALLC, ALPL, ARG2, ATP1A1, ATP2A1, ATP8B4, BCAT1, BPGM, BPNT2, CAD, CARNS1, CDIPT, CFTR, CPS1, CTPS2, DCTPP1, DDC, DHX58, DNM3, DOLPP1, DPH6, ENOPH1, ENTPD1, ENTPD2, ENTPD4, EPHX2, EPRS1, ETNPPL, FARSA, FASN, FBP2, FPGS, G6PC3, GALC, GALM, GANAB, GANC, GAPDHS, GART, GATM, GBA1, GBA3, GCK, GCLC, GDE1, GDPGP1, GET3, GLA, GLB1, GLUL, GOT1, GPT, GSS, HK3, IARS1, IL4I1, IMPA1, INPP1, INPP4A, INPP5D, INPP5J, KYAT1, KYNU, LALBA, LAP3, LCT, LPIN2, MAT1A, MCCC2, MINPP1, MIOX, MOGS, MTAP, MTHFD1L, MTHFS, MTMR2, MVD, NANP, NANS, NAPRT, NAXD, NFS1, NSF, NTPCR, NUDT10, NUDT16, NUDT5, OAT, OCRL, OPLAH, OTC, P4HA1, PAH, PAICS, PC, PCCA, PDP2, PDXP, PFKFB1, PGLYRP1, PGP, PHOSPHO1, PHYKPL, PIP4P2, PNKP, PNP, PNPT1, PPP2CA, PPT2, PRUNE1, PSPH, PTEN, PXDN, PYCR2, PYGM, QRSL1, RIMKLA, RIMKLB, SCLY, SEPHS1, SEPSECS, SI, SORD, SPAST, SUCLG1, TARS1, TAT, TH, THTPA, TPO, TREH, TTL, TWNK, TYMP, TYR, UPP1, YARS2

Column: aging-12-103554-s001..docx-0-Genename
Caption: MetScape. According to the networks, 168 metabolic enzyme genes involved in DMs were obtained (**Supplementary Table 2**)
Genes (157): AARS1, ABCB4, ACACA, ACE2, ACLY, ACP6, ACSL3, ACSM1, ACSS2, ACSS3, ACY1, ACYP1, ADPGK, ADSS2, AGL, AGMAT, AGXT, AGXT2, AKR1B10, ALDH18A1, ALLC, ALPL, ARG2, ATP1A1, ATP2A1, ATP8B4, BCAT1, BPGM, BPNT2, CAD, CARNS1, CDIPT, CDKN2A, CFTR, CPS1, CTPS2, DCTPP1, DDC, DHX58, DNM3, DOLPP1, DPH6, ENOPH1, ENTPD1, ENTPD2, ENTPD4, EPHX2, EPRS1, ETNPPL, FARSA, FASN, FBP2, FPGS, G6PC3, GALC, GALM, GANAB, GANC, GAPDHS, GART, GATM, GBA1, GBA3, GCK, GCLC, GDE1, GDPGP1, GET3, GLA, GLB1, GLUL, GOT1, GPT, GSS, HK3, IARS1, IL4I1, IMPA1, INPP1, INPP4A, INPP5D, INPP5J, KYAT1, KYNU, LALBA, LAP3, LCT, LPIN2, MAT1A, MCCC2, MINPP1, MIOX, MOGS, MTHFD1L, MTHFS, MTMR2, MVD, NANP, NANS, NAPRT, NAXD, NFS1, NSF, NTPCR, NUDT16, NUDT5, NUDT9, OAT, OCRL, OPLAH, OTC, P4HA1, PAH, PAICS, PC, PCCA, PDP2, PDXP, PFKFB1, PGLYRP1, PGP, PHOSPHO1, PHYKPL, PIP4P2, PNKP, PNP, PNPT1, PPP2CA, PPT2, PRUNE1, PSPH, PTEN, PXDN, PYCR2, PYGM, QRSL1, RIMKLA, RIMKLB, SCLY, SEPHS1, SEPSECS, SI, SORD, SPAST, SUCLG1, TARS1, TAT, TH, THTPA, TPO, TREH, TTL, TWNK, TYMP, TYR, UPP1, YARS2
